Source: Rummagene, which extracts columns of genes from supplementary tables. Genes are given as human symbols even where the study used another organism, and not in the table's order.

Genes (1236): A4GALT, AAMDC, AARS1, AARS2, ABCA3, ABCA6, ABCA7, ABCA9, ABCC3, ABCG1, ABCG2, ABI3, ABRAXAS2, ACADVL, ACAT1, ACCS, ACO2, ACP5, ACTA2, ACTR1B, ACTRT3, ACVRL1, ADAM15, ADAMTS1, ADAMTS18, ADAR, ADCY4, ADCY9, ADGRG1, ADI1, ADIPOR2, ADSS2, AGA, AGAP6, AGRN, AHNAK2, AKAP1, AKAP9, AKT1, ALDH18A1, ALDH1A1, ALDH3A1, ALDH4A1, AMACR, AMOTL1, AMT, ANAPC4, ANKRD28, ANKRD33B, ANKRD36, ANPEP, ANTXR1, ANXA1, ANXA3, ANXA4, ANXA6, ANXA7, AP1G2, AP2A1, AP3S1, AP5Z1, APBA2, APLN, APOD, APOL1, APOL2, APOL3, APOL6, ARHGAP19, ARHGAP20, ARHGAP21, ARHGAP23, ARHGAP24, ARHGAP27, ARK2N, ARL4A, ARMC9, ARMCX2, ARRB1, ASAP3, ATF6, ATG14, ATG4A, ATG4C, ATP6AP2, ATP6V0D1, ATP6V1G1, B2M, B3GNT9, BACE1, BATF2, BAZ1A, BAZ1B, BBC3, BBS10, BCKDHB, BCL10, BCL2L1, BCL2L13, BCL7A, BCL7B, BCR, BDH2, BECN1, BICD2, BLZF1, BMP1, BMS1, BMX, BOK, BOLA3, BRD7, BRPF1, BSDC1, BST2, BTBD10, BTG2, BTN3A1, BTN3A2, BTN3A3, C19orf33, C1GALT1C1, C1RL, C1S, C1orf115, C1orf35, C6orf141, C6orf47, C9orf78, CABLES1, CACNG6, CACTIN, CADPS2, CALCOCO1, CALR, CALU, CAMK2G, CAMLG, CAPG, CAPN2, CAPN3, CARD10, CARD16, CARD6, CASP10, CASP7, CAV1, CAVIN1, CAVIN2, CBX2, CBX7, CBY1, CC2D1B, CCBE1, CCDC125, CCDC180, CCDC190, CCDC40, CCDC43, CCDC69, CCDC71L, CCHCR1, CCL14, CCL5, CCM2, CCM2L, CCN1, CCND3, CCS, CD163L1, CD164, CD55, CD59, CD74, CD99L2, CDA, CDC14B, CDC37, CDC50A, CDH13, CDH4, CDIP1, CDK16, CDK5RAP3, CDK9, CDKN1A, CDKN2D, CDR2, CDS2, CEBPD, CELSR1, CEMIP2, CEMP1, CENPC, CEP164, CEP20, CEP41, CETN3, CFAP36, CFAP58, CFB, CFH, CHMP4B, CHMP4C, CHST14, CHST2, CIRBP, CIRSR, CITED2, CKAP4, CLDN15, CLEC14A, CLIP1, CLIP2, CLMB, CLSTN1, CLTB, CLU, CMPK2, CMTR1, CNN3, CNP, CNTNAP3, CNTNAP3B, COG4, COL13A1, COL17A1, COL1A2, COL4A6, COL5A1, COL5A2, COL8A1, COMTD1, COPRS, COPS8, COPZ2, COX15, COX7A1, CRADD, CREBRF, CRELD2, CRNKL1, CRTAC1, CSK, CSNK1G1, CSNK2A2, CST3, CSTF2T, CTSF, CTSL, CTSO, CWF19L1, CXCL10, CXCL11, CXCL16, CYCS, CYRIA, DAG1, DBN1, DBNDD1, DCBLD2, DCUN1D3, DDR2, DDX23, DDX24, DDX39A, DDX60, DDX60L, DENND10, DENND3, DENND5A, DENR, DESI1, DGCR6L, DGLUCY, DHDDS, DHRS11, DHX37, DHX58, DIAPH1, DIPK2B, DIS3, DIXDC1, DLG1, DNAI4, DNAJA1, DNAJB11, DNAJB12, DNAJB4, DNAJC10, DNAJC28, DNAJC3, DNASE2, DNER, DOCK9, DPEP1, DPH2, DPH3, DPYD, DPYSL2, DRAM1, DTX3L, DUS1L, DUSP1, DUSP14, DUSP3, DYNLL2, DYNLRB1, DYNLT2, DYSF, EAPP, ECE1, ECI1, EFEMP1, EGLN2, EID2B, EIF3F, ELAPOR2, ELK3, ELN, ELOA, ELP1, ELP3, EMC1, EMC7, EMILIN1, EMP1, ENDOD1, ENOX2, ENSA, ENTPD6, EPB41L1, EPB41L3, EPHA2, EPHB4, EPN1, EPN3, EPRS1, EPS8L2, EPSTI1, ERBB2, ERG, ERLIN1, ERLIN2, ERP44, ESS2, ETAA1, ETF1, ETFB, EVI5L, EXOC5, EXT1, EXTL3, EZR, FABP4, FAHD1, FAM114A1, FAM167B, FAM171A1, FAM174C, FAM234A, FAM32A, FAM50A, FAM76A, FANK1, FARS2, FAS, FASTKD5, FBF1, FBN1, FBXO32, FDPS, FECH, FGF14, FGF16, FHL1, FICD, FILIP1L, FKBP5, FKBP7, FKBP9, FKBPL, FLAD1, FLNC, FLOT2, FLT4, FMC1-LUC7L2, FMO4, FNBP1, FNDC10, FOXO4, FOXP4, FRAT2, G3BP2, GAA, GALNT1, GALNT11, GALNT15, GALNT6, GANAB, GAS6, GATAD2A, GBA1, GBP1, GBP2, GBP3, GCC1, GCH1, GCKR, GDF5, GDF6, GID8, GIMAP1, GIMAP6, GIMAP7, GIMAP8, GJC2, GJD3, GLE1, GLG1, GLMP, GLT8D2, GLTP, GMCL1, GMPPA, GNA11, GNAI2, GNG11, GNPDA1, GNPTG, GOLGA2, GOLGA3, GOLGA5, GOLGA7, GOLGB1, GOLM1, GPAA1, GPAM, GPR17, GRAMD4, GRIPAP1, GRK2, GRN, GSDMC, GSN, GTF2B, GTF2F2, GTF2H1, GTF2H3, GUCD1, GXYLT1, H2AC25, H2AJ, H2BC26, HABP4, HACL1, HACL2, HAPLN3, HCLS1, HDAC1, HDGFL2, HDHD3, HDLBP, HELZ2, HERC5, HERC6, HERPUD1, HES4, HIP1R, HLA-A, HLA-B, HLA-C, HNRNPDL, HOPX, HPSE, HS2ST1, HSD17B2, HSDL2, HSP90B1, HSPA12B, HTATIP2, HTATSF1, HTR1B, HTR2B, HYAL2, HYKK, HYOU1, ICA1, ICMT, ID1, IDO1, IER3IP1, IFI16, IFI27, IFI35, IFI44, IFI44L, IFI6, IFIH1, IFIT1, IFIT2, IFIT3, IFIT5, IFITM1, IFITM3, IFT27, IFT52, IFT54, IFT74, IFT80, IGFBP1, IGFBP4, IGFBP6, IK, IL13RA1, IL1R1, IL33R, IL6R, ILRUN, INCA1, ING4, INHBB, INTS2, IQCE, IQGAP1, IRF2BP1, IRF7, ISCA1, ISG15, ISOC2, ITGA10, ITGA3, ITGA6, ITGB1, ITGB4, ITGBL1, ITM2A, ITPKC, ITPR3, ITPRIP, JARID2, JOSD2, KALRN, KARS1, KAT2B, KCNK6, KCTD12, KDM2A, KIF19, KIF1C, KLF2, KLF4, KLF6, KLF8, KLHDC10, KLHDC3, KLHDC9, KLHL12, KLHL21, KLHL3, KPNA6, KRCC1, KRT18, KRT19, KRT7, KSR2, LAMA4, LAMC2, LAMP1, LAMP3, LAMTOR2, LAMTOR4, LAP3, LCN6, LCOR, LETMD1, LGALS3, LGALS3BP, LGALS9, LGMN, LHX6, LIMS2, LMF2, LMNA, LMO2, LPCAT1, LRP5, LRPAP1, LRRC45, LRRC8A, LSS, LTBP1, LY6E, LYRM9, LYVE1, LZTS3, MAD1L1, MAF1, MAGED1, MAGT1, MALL, MAMDC2, MAN1B1, MAN1C1, MAOA, MAP10, MAP1LC3A, MAPK11, MAPK3, MARCKS, MARVELD1, MAT2B, MB21D2, MBNL1, MBP, MBTPS1, MCAM, MDK, ME1, MED11, MED19, MED20, MED30, MEDAG, MEGF6, MEIS2, MESD, METTL17, MEX3D, MFN2, MFSD1, MGAT4A, MGAT5, MGP, MICAL2, MIGA2, MIMS2, MKNK2, MLEC, MLKL, MMP15, MMRN1, MMRN2, MMUT, MOB2, MOGS, MORN1, MOV10, MOV10L1, MPHOSPH10, MPLKIP, MPZL2, MRC1, MRFAP1, MRFAP1L1, MRPL15, MRPL22, MRPL57, MRPS33, MRPS34, MSH5, MSRA, MSRB3, MT1E, MT1M, MT2A, MTF1, MTMR10, MTRES1, MX1, MX2, MYCBPAP, MYH9, MYL4, MYO5A, MYOM2, MYORG, MYPOP, MYRIP, NAALADL2, NABP2, NALF1, NAPA, NCAPH2, NCBP2AS2, NCLN, NDOR1, NDRG4, NDUFA8, NDUFS6, NECTIN3, NEDD4L, NELFB, NES, NFE2L1, NHERF2, NHSL3, NIBAN2, NID1, NIPAL3, NIPSNAP1, NKAPL, NLRC5, NLRX1, NME5, NMI, NOC2L, NOLC1, NOMO1, NOMO2, NOSIP, NOXA1, NPM3, NPR1, NR3C2, NRP2, NSF, NT5DC3, NTN4, NUAK1, NUCB2, NUDC, NUDCD3, NUMBL, NUPR1, NXPH3, OAS1, OAS2, OAS3, OASL, OGDH, OGFR, OGFRL1, OMA1, OPTN, OSBPL11, OSBPL9, P2RX4, P3H1, P4HB, PABIR1, PAFAH1B2, PALM, PALMD, PAPSS2, PAQR8, PARD6A, PARL, PARP10, PARP12, PARP14, PARP6, PARP9, PARS2, PATL2, PBDC1, PCDH1, PCGF6, PCNA, PCYOX1, PCYOX1L, PDCD11, PDCD1LG2, PDCL3, PDE2A, PDE7B, PDIA4, PDK4, PDP1, PDXDC1, PDXP, PELI1, PEPD, PERP, PFKL, PHACTR2, PHF3, PHF5A, PHF7, PHLPP1, PHOSPHO1, PHRF1, PHYH, PI4K2B, PICK1, PIGK, PIM3, PIP4K2B, PIP5K1C, PITHD1, PKD2, PLA1A, PLAAT4, PLAC9, PLAT, PLCG2, PLCL2, PLD3, PLEC, PLEK2, PLEKHB1, PLEKHB2, PLEKHM2, PLPP3, PLRG1, PLSCR1, PLXNA2, PLXNA4, PML, PMVK, PNPLA7, PODXL, PODXL2, POFUT1, POLR2D, POLR3D, POP5, POSTN, PPFIBP1, PPM1D, PPM1K, PPOX, PPP1R14A, PPP1R14B, PPP1R15A, PPP1R16B, PPP1R3B, PPP1R8, PPP1R9B, PPP2R5D, PRAG1, PRDX4, PREX1, PRICKLE4, PRKCSH, PRMT6, PRPF31, PRPS1, PRSS23, PSG11, PSG4, PSG9, PSKH1, PSMB8, PSMC3, PSME1, PTCHD4, PTMA, PTMS, PTPN1, PTPRE, PTS, PUS7L, PXK, PXMP4, PYCR1, R3HCC1, RAB11FIP3, RAB11FIP5, RAB2A, RAB3GAP1, RABEP2, RAC1, RAD23A, RAD51B, RALB, RAMP2, RAP2C, RASA3, RASSF3, RBBP5, RBFA, RBM15B, RBMS2, RCAN1, RCC1L, RCN3, RECQL5, RELL1, RELN, REP15, RETREG3, RFTN1, RGCC, RGS19, RHBDF1, RIGI, RILPL2, RNF130, RNF144B, RNF145, RNF213, RNPS1, ROGDI, RPL26L1, RPP25L, RPUSD1, RRBP1, RSAD1, RSAD2, RTL1, RTL5, RTP4, RUSC2, RWDD4, S100A10, S100A3, S100A6, S1PR1, S1PR4, SAMD13, SAMD9, SAMD9L, SAMHD1, SAR1A, SART1, SBDS, SCNN1D, SCOC, SCRN1, SDC1, SDC4, SDF4, SDHB, SDSL, SEC11C, SEC22B, SEC31A, SECTM1, SELENOS, SEMA3A, SEMA3F, SEMA6B, SEMA6D, SERPINB6, SERPINH1, SERPINI1, SETD7, SETDB2, SF3B2, SGK1, SH2B1, SH3BP5, SHFL, SHISA3, SHISA5, SIAH2, SIRT2, SIRT5, SKA2, SKAP2, SLC25A12, SLC25A20, SLC25A24, SLC25A25, SLC25A28, SLC27A4, SLC33A1, SLC35A2, SLC37A2, SLC39A14, SLC39A7, SLC40A1, SLC68A1, SLC7A2, SLX4IP, SMAD9, SMARCC1, SMARCE1, SMCR8, SMOC2, SMPD1, SNED1, SOD2, SP100, SP110, SPATA18, SPEF2, SPINT2, SPNS2, SPOP, SPRY1, SPTAN1, SPTLC2, SPTY2D1, SQOR, SRGAP2, SRGN, SRP19, SRPX, SSU72, STARD8, STAT2, STAT3, STEEP1, STK17A, STK25, STK38, STK40, STX12, STX2, STX5, STXBP3, STYXL1, SULF1, SULF2, SULT1B1, SUMF1, SUMF2, SUSD6, SYDE2, SYNE3, SYNGR2, TACSTD2, TANC1, TAP1, TAPBPL, TARBP1, TARS2, TBC1D10B, TBC1D2, TBC1D22A, TBC1D23, TBC1D9, TCAIM, TCEA3, TCF3, TCN2, TCOF1, TCTN2, TCTN3, TDRD7, TEAD4, TEK, TENM3, TEX2, TFEC, TFF3, TFPI2, TG, TGM2, THBD, THNSL1, THOC7, TINAGL1, TIPRL, TJP2, TK2, TLCD2, TLE5, TLR3, TM4SF1, TMED2, TMED9, TMEM140, TMEM175, TMEM192, TMEM216, TMEM267, TMEM59, TMEM98, TMUB2, TMX3, TMX4, TNFRSF10C, TNFRSF21, TNFSF18, TNFSF4, TOMM22, TONSL, TOPORS, TOR4A, TP53I3, TPM4, TRAPPC5, TRAPPC6B, TRAPPC9, TRIM21, TRIM22, TRIM25, TRIM26, TRIM38, TRIM69, TRIOBP, TRIP6, TRMT1, TSC22D3, TSC22D4, TSHZ1, TSLIG3A, TSNAXIP1, TSPAN17, TSPYL4, TSPYL5, TSR2, TTC1, TTC33, TTLL1, TUBB2A, TUBGCP5, TUFT1, TUG1, TVP23B, TXLNA, TXNDC12, TXNRD3, TYW1B, UBAC1, UBE2H, UBE2L6, UBE3D, UBN1, UBP1, UBXN1, UGGT1, UHRF2, UNC119B, UNC13B, UNC13D, UNC45A, UNG, UPP1, URGCP, USO1, USP18, USP37, USP40, USP42, UTP14C, VAT1, VMO1, VOPP1, VPS18, VPS45, WARS1, WASHC3, WBP11, WBP4, WDTC1, WHR1, WIPI2, WNT9A, WWP2, XAF1, XPC, YEATS4, YIF1B, YIPF2, YPEL2, YWHAG, YWHAH, ZBED4, ZBED8, ZBTB20, ZBTB21, ZBTB22, ZBTB4, ZBTB42, ZBTB46, ZC3H18, ZCCHC24, ZCCHC3, ZDHHC13, ZDHHC16, ZDHHC18, ZDHHC7, ZER1, ZFAND1, ZFTA, ZFYVE1, ZFYVE21, ZFYVE26, ZKSCAN5, ZMYM5, ZNF12, ZNF132, ZNF133, ZNF134, ZNF140, ZNF18, ZNF182, ZNF184, ZNF185, ZNF212, ZNF232, ZNF248, ZNF25, ZNF267, ZNF268, ZNF281, ZNF300, ZNF304, ZNF317, ZNF324B, ZNF337, ZNF33A, ZNF354A, ZNF366, ZNF41, ZNF418, ZNF426, ZNF440, ZNF467, ZNF468, ZNF501, ZNF502, ZNF512B, ZNF526, ZNF546, ZNF554, ZNF561, ZNF563, ZNF572, ZNF585B, ZNF589, ZNF592, ZNF594, ZNF616, ZNF622, ZNF629, ZNF664, ZNF700, ZNF76, ZNF761, ZNF765, ZNF766, ZNF79, ZNF805, ZNF813, ZNF836, ZNF84, ZNF845, ZNF852, ZNFX1, ZSCAN30, ZW10
Column: elife-25217-fig2-data2.xlsx-Up-gene
Caption: gene signature detected in DF-treated HAECs. The DEGs are available at the publisher’s website (**Figure 2—source data 2**)  Differentially expressed genes after DF and siHIF-1α and RNAseq.HAECs were treated with siHIF-1α or non-targeting siRNA (SC) for 24 hr prior to 48 hr of DF prior to cell lysis and total RNA sequencing.DOI: http://dx.doi.org/10.7554/eLife.25217.016

Genes (1523): AASDHPPT, ABAT, ABCA4, ABCB9, ABCC1, ABCC4, ABCE1, ABHD3, ABHD4, ACOX2, ACSL1, ACTG1, ACVR1, ACVR2B, ADA, ADAM23, ADAM28, ADAM32, ADAM9, ADAMTS3, ADD3, ADGRA3, ADGRB2, ADGRG6, ADGRL2, ADGRL4, ADM, ADNP, ADORA2B, ADRA2A, ADSS1, AGPAT5, AIF1L, AIFM2, AK4, AKAP12, AKR1B1, ALCAM, ALDOA, ALDOC, ALPK3, AMMECR1, AMPD3, ANGPT2, ANGPTL4, ANK3, ANKEF1, ANKRD10, ANKRD44, ANKRD46, ANKRD50, ANLN, ANO7, ANP32B, AP1S2, APCDD1L, API5, APMAP, APOBEC3B, APOL4, APOLD1, AQP1, AQP5, ARC, ARFGEF3, ARHGAP11A, ARHGAP25, ARHGAP32, ARHGAP4, ARHGAP45, ARHGAP5, ARHGEF16, ARHGEF25, ARHGEF40, ARID1A, ARID3B, ARL14EP, ARL4C, ARL5B, ARLN, ARPP19, ARRDC3, ARRDC4, ARSB, ARSJ, ASAH2B, ASB9, ASF1B, ASGR1, ASH2L, ASIC1, ASNS, ASPM, ASRGL1, ATIC, ATN1, ATP11C, ATP13A2, ATP13A3, ATP2A2, ATP2B1, ATP2C1, ATP6V1A, ATP7A, ATR, ATXN10, AURKA, AURKB, AXL, B3GAT3, B3GNT2, B3GNT5, B4GALT5, B4GALT6, B4GAT1, BACH1, BAMBI, BANP, BARD1, BASP1, BCL2, BCL2L11, BDNF, BEX3, BGN, BHLHE40, BICD1, BIRC3, BIRC5, BLOC1S2, BLTP3B, BMP2, BMPR2, BNIP3, BNIP3L, BPGM, BPNT2, BRCC3, BRI3BP, BRMS1L, BRWD3, BTBD1, BTBD3, BTG3, BUB1, BUB1B, BZW2, C12orf57, C17orf58, C1QTNF6, C1orf198, C20orf96, C21orf91, C2CD4A, C3AR1, C5orf15, C5orf46, C5orf63, CA12, CA13, CAB39L, CACHD1, CACNA2D4, CACNG7, CACNG8, CADM4, CALHM6, CAMK2N1, CANX, CAP2, CAPN5, CARD8, CASD1, CASP3, CAV2, CAVIN4, CBFB, CBLL1, CBS, CCDC134, CCDC136, CCDC74A, CCDC74B, CCDC86, CCL2, CCN5, CCNA1, CCNA2, CCNB1, CCND1, CCNG1, CCNI, CCNJ, CCNY, CCNYL1, CCP110, CCSAP, CCSER2, CCT6A, CD109, CD274, CD34, CD40, CD44, CD69, CD79B, CD81, CD82, CD9, CDC14A, CDC20, CDCA2, CDCA7, CDCP1, CDK1, CDKL4, CDKN1B, CDKN1C, CDKN2C, CDKN3, CDSN, CENPF, CENPH, CENPM, CENPQ, CENPW, CEP126, CEP55, CERS2, CERS6, CFAP418, CGAS, CHD1L, CHIC1, CHORDC1, CHRNA1, CHST1, CHST10, CHSY1, CHSY3, CIAO2A, CIART, CISD1, CIT, CITED4, CKAP2, CKAP2L, CKB, CKS1B, CKS2, CLCN4, CLDN1, CLDN11, CLDN14, CLEC11A, CLEC1A, CLIP4, CLMN, CLPP, CMTM4, CNOT4, CNOT6, CNTNAP1, COL16A1, COL25A1, COL6A2, COLEC12, CORO2B, CPA3, CPOX, CPXM1, CREB3L1, CREG2, CRKL, CROT, CRTAP, CSF2RB, CSRNP1, CSRP2, CTSK, CTSS, CTSV, CUL2, CX3CL1, CXADR, CXCL3, CXCL5, CXCL6, CXCL8, CXCR4, CXXC5, CYB561, CYB5R2, CYP1A1, CYP27A1, CYP4V2, DAAM1, DARS1, DAZAP2, DBI, DCHS1, DCN, DCPH1, DCUN1D1, DDIT4, DDR1, DDT, DEF6, DEGS1, DENND1A, DENND2B, DEPDC1, DEPDC1B, DEPP1, DGKH, DHCR7, DHH, DHRS13, DIAPH3, DICER1, DIPK1B, DKK3, DLGAP4, DLGAP5, DMD, DNAH8, DNAJB14, DNAJB6, DOCK10, DOCK11, DOCK7, DPY19L2, DPY19L3, DPYSL3, DR1, DSEL, DTNA, DTNBP1, DUSP6, DYRK2, DYRK3, E2F3, E2F5, EBF4, EBI3, ECHDC1, ECM1, EEF1B2, EEF1G, EEIG2, EFNB3, EGFL7, EGFR, EGLN1, EGLN3, EGR1, EIF1, EIF2S3, EIF3E, EIF3L, EIF4E3, EIF4EBP1, EIF4EBP2, EIF5A2, ELL2, ELMOD2, ELOVL4, ELOVL5, ELOVL6, EMILIN2, ENAH, ENG, ENO1, ENO2, ENOX1, ENPP1, ENTREP3, EP300, EPB41L2, EPOP, EPOR, ERFE, ERGIC2, ERRFI1, ESAM, ESM1, ESPL1, ETV1, ETV4, ETV5, EVC, EXOC3L1, EXOSC4, F2R, FAH, FAM110A, FAM117B, FAM124B, FAM162A, FAM162B, FAM20B, FAM219A, FAM234B, FAM3C, FAM89A, FAM8A1, FAM91A1, FANCB, FASN, FAT4, FBL, FBLN5, FBXO28, FBXO39, FBXO5, FCRLB, FERMT2, FEZ1, FGF11, FGF5, FIGNL1, FKBP1A, FKBP1C, FKBP2, FLT1, FNDC3A, FNIP2, FOSL2, FOXJ2, FOXN2, FRMD3, FRS2, FSCN1, FSD1, FST, FSTL3, FTH1, FUOM, FUS, FZD2, FZD6, G6PD, GAB1, GABBR1, GABRE, GADD45G, GALC, GALE, GALNT7, GAN, GAPDH, GAREM2, GAS2L3, GATA3, GATA6, GATAD2B, GBE1, GCAT, GCLM, GCNT2, GCSH, GDF15, GDF7, GEM, GEMIN8, GFPT2, GGH, GIPC1, GIPC3, GJA4, GJA5, GLCE, GLIPR2, GLO1, GMDS, GMFB, GNAI1, GNB2, GNB4, GNG2, GOLIM4, GPD2, GPI, GPR137B, GPR137C, GPR143, GPR153, GPR180, GPR37, GPRASP3, GPX7, GRAMD1A, GRAMD1B, GRK6, GRPEL2, GSDME, GSR, GSTM3, GSTM4, GSTT2B, GTF2A1, GTSE1, GUCY1A2, GULP1, GYPC, H1-2, H1-3, H1-4, H1-5, H2AC11, H2AC12, H2AC13, H2AC20, H2AC21, H2AC4, H2AC7, H2AC8, H2AX, H2AZ1, H2BC13, H2BC15, H2BC17, H2BC18, H2BC5, H3C1, H3C10, H3C11, H3C12, H3C13, H3C2, H3C4, H3C7, H3C8, H4C1, H4C11, H4C13, H4C16, H4C2, H4C3, H4C4, H4C5, H4C6, H4C8, HAPSTR1, HCFC1, HCN2, HDAC9, HDDC2, HEBP1, HECTD3, HELB, HES1, HES6, HEY1, HEY2, HHEX, HIF1A, HINT1, HINT3, HIPK2, HIPK3, HJURP, HK1, HK2, HLX, HMBS, HMCN1, HMGA1, HMGA2, HMGN3, HMGN4, HMMR, HNRNPD, HOXA2, HPRT1, HPS3, HSD17B14, HSF2, HSP90AA1, HSPB8, HTRA1, HTRA3, IARS1, ICOSLG, ID2, IDS, IER5L, IFNAR1, IFNGR1, IGFBP2, IGSF8, IKBKE, IL16, IL17D, IL1A, IL1B, IL1RAP, IL27RA, IL33, IL6ST, IL7R, IMPA1, IMPA2, INAFM2, INO80D, INSYN2B, IPMK, IPO5, IPO8, IQGAP3, IRF2BPL, IRF6, ISOC1, ISYNA1, ITGA11, ITGA2, ITGAV, ITGAX, ITGB8, ITM2C, ITPA, ITPKA, ITPR1, ITPRID2, ITPRIPL1, JAG2, JAK3, JCAD, JHY, JUNB, KBTBD2, KCNMB4, KCTD3, KDM1B, KDM3A, KDM4B, KHDRBS3, KIAA0040, KIAA1549, KIAA1958, KIF11, KIF14, KIF18B, KIF20A, KIF21B, KIF22, KIF23, KIF4A, KIRREL1, KLF3, KLHL15, KLHL2, KLHL23, KLHL28, KLHL29, KLHL42, KLHL6, KLRG1, KPNA2, KPNA3, KRABD3, KRABD4, KRT15, KRT80, LACC1, LAMA5, LAMTOR3, LAPTM4B, LAPTM5, LARGE1, LAYN, LBR, LDHA, LDHB, LDLRAD3, LDLRAD4, LEMD2, LEPROTL1, LFNG, LGR4, LHFPL2, LIFR, LIG4, LIMA1, LIMCH1, LIMD2, LIMK1, LIMS1, LIN7C, LIPG, LITAF, LMNB1, LMTK1, LONRF1, LONRF3, LOX, LOXL2, LPCAT2, LPXN, LRIG1, LRMDA, LRP11, LRRC17, LRRC49, LRRC58, LSM11, LTB, LTBP4, LXN, LYL1, LYPD1, LYPLA1, LYSMD2, LZIC, MACIR, MAD2L1, MAD2L1BP, MAFB, MAFF, MAGEF1, MAML3, MAN2A1, MANBAL, MAP1A, MAP2K1, MAP2K4, MAP2K6, MAP3K20, MAP3K5, MAP4K2, MAPK13, MAPK1IP1L, MAPK8IP1, MAPKAPK3, MAPRE3, MARS2, MATCAP2, MATN3, MBOAT1, MBTPS2, MCAT, MCC, MCM6, MCM8, MCUB, MDFI, MELK, MET, METRNL, MEX3B, MFGE8, MFSD2A, MFSD6, MIB1, MICA, MIDEAS, MIEF1, MIER2, MIF, MIGA1, MKI67, MLF1, MMD, MME, MMP16, MMP2, MND1, MOB1B, MOCOS, MOSPD1, MRAP2, MRC2, MREG, MRPL3, MRPL50, MRPS2, MRS2, MSMO1, MSMP, MSX1, MT-CYB, MT-ND1, MT-ND2, MT-ND4, MT-ND5, MTA3, MTFP1, MTMR11, MTMR12, MTMR6, MTRF1L, MTUS1, MUC4, MXI1, MYADM, MYBL2, MYCN, MYEOV, MYLK, MYO1B, MYO5B, MZT2A, N4BP2, N4BP3, NAP1L1, NAT14, NAV1, NAXE, NBPF19, NCAPG2, NCAPH, NCKAP1, NCR3LG1, NDC80, NDFIP2, NDRG1, NDUFS1, NECTIN1, NEDD1, NEK10, NEK2, NEK3, NEK6, NEK7, NETO2, NF1, NFATC2, NFIL3, NFIX, NFKB2, NFKBIE, NHERF1, NIBAN1, NIF3L1, NINJ1, NIPA1, NIT2, NLGN2, NLRC3, NLRP12, NMB, NME4, NOL4L, NOTCH2, NOTCH4, NOVA2, NPFFR2, NR4A1, NRCAM, NREP, NRGN, NRIP1, NRIP3, NRN1, NRROS, NSMF, NSUN5, NTAQ1, NTM, NUAK2, NUDT1, NUDT11, NUDT19, NUP153, NUSAP1, NYNRIN, OAZ2, OBSCN, OBSL1, OCIAD2, OCLN, OLFML3, OPLAH, ORAI1, OSMR, OSTC, OTOGL, OXA1L, OXCT1, P3H4, P4HA1, PABIR2, PABPC1, PAICS, PAQR7, PARK7, PBK, PCBD1, PCBP2, PCDH12, PCDH17, PCDHGC3, PCLAF, PCOLCE2, PCSK5, PDE4C, PDE6G, PDGFA, PDGFC, PDGFD, PDGFRA, PDK3, PDLIM1, PDLIM3, PDXK, PEX2, PFKFB4, PFN1, PFN2, PGAM1, PGAP1, PGK1, PGM1, PGRMC1, PGRMC2, PHF19, PHGDH, PHLDA1, PHLDA2, PHLDB1, PHLPP2, PHTF2, PIAS3, PIK3CB, PIK3CG, PIK3IP1, PIK3R3, PIM2, PIMREG, PIP4K2C, PIP4P2, PITPNM1, PKDCC, PKIA, PLA2G4A, PLA2G4C, PLAGL2, PLBD2, PLCD4, PLEKHA1, PLEKHG3, PLEKHG4, PLEKHO1, PLK1, PLOD2, PLPP2, PLPP4, PLPPR2, PLS1, PLSCR4, PLVAP, PLXNA1, PM20D2, PNMA6A, PNMA8A, PNP, PNRC1, POC1A, POC1B, POLI, POLQ, POLR1E, POLR1F, POLR2A, POLR3G, POMP, POU2F2, PPARD, PPAT, PPFIA3, PPFIA4, PPFIBP2, PPIF, PPIL4, PPM1H, PPM1L, PPP1CC, PPP1R15B, PPP1R3C, PPP2CB, PPP2R1B, PPP3R1, PPTC7, PRC1, PRDM8, PRDX3, PRELID2, PRELID3B, PREPL, PREX2, PRKAA2, PRKACA, PRKCD, PRKRA, PRMT3, PRNP, PROCR, PRPS2, PRR11, PRR5, PRR5L, PRUNE2, PRXL2B, PSAT1, PSD3, PSME4, PSMG3, PSRC1, PSTPIP2, PTER, PTGIS, PTK7, PTP4A1, PTPN12, PTPRJ, PTPRN2, PTPRR, PTTG1, PUDP, PURG, PXN, PYCARD, PYGO1, QSER1, RAB11FIP2, RAB13, RAB17, RAB20, RAB23, RAB28, RAB31, RAB32, RAB33A, RAB38, RAB3B, RAB8B, RAC2, RACGAP1, RACK1, RASSF2, RASSF9, RBBP9, RBM24, RBMS1, RCL1, RCN1, RDX, REEP3, RELB, RELT, REPS2, RFLNB, RFX3, RFX7, RGL1, RGL2, RGP1, RGS10, RGS14, RGS17, RGS3, RGS5, RHBDD2, RHEBL1, RHOB, RHOBTB3, RHPN2, RINL, RIPOR1, RLF, RMND1, RMND5A, RNASE1, RNASE10, RNASE4, RNASE6, RNASEH2B, RNASEL, RNF138, RNF168, RNF19A, RNFT2, RO60, ROBO1, ROBO3, RORA, RPL10, RPL10A, RPL13, RPL13A, RPL14, RPL17, RPL18, RPL21, RPL22, RPL23, RPL26, RPL27, RPL27A, RPL3, RPL30, RPL35A, RPL37A, RPL39L, RPL4, RPL5, RPL7, RPL7A, RPL8, RPL9, RPLP0, RPLP2, RPP25, RPRD1A, RPS10, RPS14, RPS15, RPS16, RPS18, RPS2, RPS20, RPS21, RPS23, RPS24, RPS27, RPS27A, RPS3, RPS3A, RPS6, RPS6KA1, RPS6KA2, RPS7, RPS8, RPS9, RPSA, RRAGD, RRM2B, RRP1B, RTN2, RTN4R, RTTN, RUNX1, RYBP, SACK1D, SACS, SALL2, SAMD14, SAMD5, SAMD8, SAMSN1, SAMTOR, SAPCD2, SC5D, SCAMP1, SCARB1, SCD, SCG5, SCML1, SCML2, SCYL2, SDC3, SEC24A, SELE, SELENBP1, SELENOM, SELENOO, SELENOP, SEMA3C, SEMA3D, SEMA3G, SEMA4B, SEMA4C, SEMA7A, SERINC5, SERPINA5, SERPINB2, SERPINB9, SERTAD1, SERTAD2, SETD1B, SFRP1, SFT2D1, SGCE, SGO1, SGO2, SGPP1, SH2B2, SH2B3, SH2D2A, SH3BP1, SH3BP4, SH3KBP1, SH3RF2, SH3RF3, SHANK1, SHC1, SHC2, SHC3, SHCBP1, SHISA2, SHMT2, SHROOM3, SIRAL2, SIRPA, SIRPB2, SIX4, SKA1, SKIC8, SLAIN1, SLC12A2, SLC12A7, SLC12A8, SLC16A1, SLC16A3, SLC16A7, SLC18B1, SLC19A2, SLC1A1, SLC20A2, SLC22A17, SLC25A3, SLC25A36, SLC25A37, SLC25A43, SLC25A5, SLC2A1, SLC2A6, SLC2A9, SLC35C1, SLC35D2, SLC35E2B, SLC35F2, SLC35G2, SLC36A1, SLC36A4, SLC37A1, SLC39A1, SLC39A10, SLC39A4, SLC39A6, SLC39A8, SLC43A1, SLC43A2, SLC43A3, SLC44A1, SLC44A5, SLC45A4, SLC47A1, SLC66A3, SLC67A1, SLC6A6, SLC6A8, SLC7A11, SLC7A5, SLC7A7, SLC9A1, SLC9A9, SLCO4A1, SLFN5, SLITRK4, SMAD5, SMAD7, SMAP2, SMC2, SMIM1, SMIM10, SMIM13, SMIM19, SMIM3, SMO, SMPD2, SMS, SNAP23, SNCAIP, SNRNP200, SNRNP27, SNRPB, SNTA1, SNX4, SOCS4, SORBS1, SORD, SORT1, SOWAHC, SOX17, SOX5, SP6, SPAAR, SPAG4, SPC24, SPCS3, SPDL1, SPEG, SPHK1, SPOCD1, SPOPL, SPPL2A, SPR, SPRED1, SPRED2, SPRY2, SPTSSA, SRC, SREBF2, SREK1IP1, SRPK1, SRRM3, ST3GAL4, ST3GAL5, ST6GALNAC2, ST6GALNAC4, ST6GALNAC6, ST8SIA4, STAB1, STARD3, STAT5A, STC1, STC2, STEAP3, STIP1, STK10, STK39, STN1, STON1, STS, STX16, STX6, SULT1C4, SULT1E1, SUSD5, SV2A, SVIP, SYAP1, SYNGR1, SYNPO, SYPL1, SYT11, SYT14, SYTL2, TAF1B, TANK, TAOK1, TBCEL, TBXA2R, TBXAS1, TCEA1, TCEAL7, TCIM, TEAD3, TENT5B, TERF1, TGFB1I1, TGFBI, TGFBR2, TGFBR3, THBS2, THG1L, TIAL1, TIMP3, TK1, TLCD3A, TLCD5, TLE3, TLNRD1, TLR4, TMC8, TMED5, TMEM106B, TMEM121, TMEM14A, TMEM14B, TMEM158, TMEM163, TMEM168, TMEM170B, TMEM171, TMEM233, TMEM44, TMEM47, TMEM51, TMEM64, TMEM65, TMEM71, TMEM87B, TMSB15A, TMX1, TNFAIP3, TNFAIP8, TNFRSF10B, TNFRSF10D, TNFRSF14, TNFRSF4, TNFSF15, TNIK, TNPO1, TNRC6A, TOP2A, TOX2, TP53I11, TP53INP1, TP53INP2, TPBG, TPD52, TPI1, TPM1, TPMT, TPX2, TRAF1, TRAF5, TRAK2, TRAM1, TRDMT1, TRIM16, TRIM2, TRIM8, TRNP1, TRO, TROAP, TRPC1, TRPV4, TSKU, TSLIG3B, TSPAN5, TTK, TTYH3, TUBB4B, TUSC3, TWF1, TWF2, TWSG1, TXN, TXNIP, TXNRD2, U2AF2, UBA5, UBASH3B, UBE2C, UBE2E3, UBE2F, UBE2J1, UBE2V1, UBN2, UBQLN1, UBQLN2, UBXN2B, UHMK1, UHRF1, ULBP3, UNC5B, UQCRH, USB1, USF3, USP11, USP12, UTP25, UXS1, VAPB, VAT1L, VBP1, VCAM1, VDAC1, VEGFA, VEGFB, VIPR1, VIT, VLDLR, VPS37B, VPS37D, VPS54, VWA5A, WASF1, WDFY1, WDR11, WDR36, WDR45, WEE1, WHRN, WNK1, WNT3, WRNIP1, WSB2, WWTR1, XKRX, XPO4, XXYLT1, YAP1, YIPF1, YOD1, YRDC, YWHAQ, ZBTB34, ZBTB37, ZBTB41, ZBTB44, ZC3H12A, ZC3H12C, ZC3HAV1L, ZCCHC9, ZDBF2, ZDHHC1, ZFAND4, ZFAND5, ZFP36L1, ZFP69B, ZHX2, ZKSCAN8, ZMIZ1, ZNF217, ZNF275, ZNF280C, ZNF292, ZNF436, ZNF469, ZNF507, ZNF518B, ZNF618, ZNF621, ZNF670, ZNF711, ZNF792, ZSWIM4, ZSWIM6, ZYX
Column: elife-25217-fig2-data2.xlsx-Down-gene

Genes (95): ACKR3, ADM, ADORA2B, AK4, AKAP12, ALDOA, ALDOC, AMPD3, ANGPTL4, ATP7A, BCAN, BCL2, BGN, BHLHE40, BNIP3L, CA12, CAV1, CAVIN1, CCN1, CDKN1A, CDKN1B, CDKN1C, CHST2, CITED2, COL5A1, CSRP2, CXCR4, DDIT4, DTNA, DUSP1, EDN2, EFNA3, EGFR, ENO1, ERRFI1, EXT1, FAM162A, FOSL2, GAA, GAPDH, GBE1, GCNT2, GPI, HDLBP, HK1, HK2, IDS, IGFBP1, KDM3A, KLF6, LDHA, LOX, LXN, MAFF, MAP3K1, MIF, MT1E, MXI1, MYH9, NDRG1, NEDD4L, NFIL3, P4HA1, PDK1, PFKL, PGK1, PGM1, PLIN2, PNRC1, PPFIA4, PPP1R15A, PPP1R3C, RORA, SCARB1, SDC2, SDC3, SDC4, SELENBP1, SIAH2, SLC25A1, SLC2A1, SLC6A6, SRPX, STC1, STC2, TGFB3, TGFBI, TGM2, TNFAIP3, TPBG, TPD52, VEGFA, VLDLR, XPNPEP1, ZNF292
Column: elife-25217-fig2-data3.xlsx-HALLMARK_HYPOXIA-GENE
Caption: flow and HIF-1α knockdown contributing to the hypoxia and glycolytic gene sets are provided (**Figure 2—source data 3**)  Gene sets for hypoxia and glycolysis as ranked by GSEA of HAECs under disturbed flow and treated with siRNA targeted against HIF-1α.(A) The gene set ‘HALLMARK_HYPOXIA’ ranked by GSEA of HAECs under disturbed flow and treated with control siRNA. ‘Rank Metric Score’ is the signal-to-noise ratio for each gene used to position the gene in the ranked list. ‘Rank in Gene List’ refers to the position of the gene in the ranked list of all genes present in the RNAseq dataset. The ‘Running Enrichment Score’ is the enrichment score for this set at this point in the ranked list of genes. (B) The gene set ‘HALLMARK_GLYCOLYSIS’ ranked by GSEA of HAECs under disturbed flow and treated with control siRNA. ‘Rank Metric Score’ is the signal-to-noise ratio for each gene used to position the gene in the ranked list. ‘Rank in Gene List’ refers to the position of the gene in the ranked list of all genes present in the RNAseq dataset. The ‘Running Enrichment Score’ is the enrichment score for this set at this point in the ranked list of genes.DOI: http://dx.doi.org/10.7554/eLife.25217.017

Genes (69): ADORA2B, AGRN, AK4, AKR1A1, ALDOA, ANGPTL4, ARPP19, CAPN5, CD44, CDK1, CHST1, CHST2, CITED2, COL5A1, COPB2, CXCR4, DDIT4, DEPDC1, EFNA3, EGFR, EGLN3, ENO1, EXT1, FAM162A, FKBP4, G6PD, GALE, GFUS, GLCE, GMPPA, GNPDA1, HDLBP, HK2, HS2ST1, IL13RA1, KIF20A, LDHA, LHPP, MDH2, ME2, MERTK, MET, MIF, MXI1, P4HA1, PGAM1, PGK1, PHKA2, PLOD2, PPFIA4, PPP2CB, PRPS1, PYGL, SDC1, SDC2, SDC3, SLC16A3, SPAG4, STC1, STC2, TFF3, TGFA, TGFBI, TPBG, TXN, VCAN, VEGFA, VLDLR, ZNF292
Column: elife-25217-fig2-data3.xlsx-HALLMARK_GLYCOLYSIS-PROBE

Genes (166): ADM, ADORA2B, AK4, AKAP12, ALDOA, ALDOC, AMPD3, ANGPTL4, ANKZF1, ANXA2, ATP7A, B3GALT6, BGN, BHLHE40, BNIP3L, BTG1, CASP6, CAV1, CAVIN1, CAVIN3, CCN1, CCN2, CCNG2, CDKN1A, CDKN1B, CDKN1C, CHST2, CHST3, CITED2, COL5A1, CP, CSRP2, CXCR4, DCN, DDIT3, DDIT4, DPYSL4, DTNA, DUSP1, EFNA1, EFNA3, EGFR, ENO1, ENO2, ENO3, ERO1A, ERRFI1, ETS1, EXT1, F3, FAM162A, FOS, FOSL2, FOXO3, GAA, GALK1, GAPDH, GBE1, GCNT2, GLRX, GPC1, GPI, GRHPR, GYS1, HACL2, HDLBP, HEXA, HK1, HK2, HMOX1, HS3ST1, HSPA5, IDS, IER3, IGFBP1, IGFBP3, IRS2, ISG20, JMJD6, JUN, KDELR3, KDM3A, KLF6, KLF7, KLHL24, LARGE1, LDHA, LOX, LXN, MAFF, MAP3K1, MIF, MT1E, MT2A, MXI1, MYH9, NAGK, NDRG1, NDST1, NDST2, NEDD4L, NFIL3, NOCT, NR3C1, P4HA1, P4HA2, PAM, PDGFB, PDK1, PDK3, PFKFB3, PFKL, PFKP, PGF, PGK1, PGM1, PGM2, PHKG1, PIM1, PLAUR, PLIN2, PNRC1, PPFIA4, PPP1R15A, PPP1R3C, PRDX5, PRKCA, RBPJ, RORA, RRAGD, S100A4, SAP30, SCARB1, SDC2, SDC3, SDC4, SELENBP1, SERPINE1, SIAH2, SLC25A1, SLC2A1, SLC2A3, SLC37A4, SLC6A6, SRPX, STC1, STC2, TES, TGFB3, TGFBI, TGM2, TIPARP, TMEM45A, TNFAIP3, TPBG, TPD52, TPI1, TPST2, UGP2, VEGFA, VHL, VLDLR, WSB1, XPNPEP1, ZFP36, ZNF292
Column: elife-25217-fig1-data2.xlsx-HALLMARK_HYPOXIA-GENE
Caption: genes under DF contributing to the hypoxia and glycolytic gene sets are provided in **Figure 1—source data 2**  Gene sets for hypoxia and glycolysis as ranked by GSEA of HAECs under disturbed flow.(A) The gene set ‘HALLMARK_HYPOXIA’ ranked by GSEA of HAECs under disturbed flow. ‘Rank Metric Score’ is the signal-to-noise ratio for each gene used to position the gene in the ranked list. ‘Rank in Gene List’ refers to the position of the gene in the ranked list of all genes present in the RNAseq dataset. The ‘Running Enrichment Score’ is the enrichment score for this set at this point in the ranked list of genes. (B) The gene set ‘HALLMARK_GLYCOLYSIS’ ranked by GSEA of HAECs under disturbed flow. ‘Rank Metric Score’ is the signal-to-noise ratio for each gene used to position the gene in the ranked list. ‘Rank in Gene List’ refers to the position of the gene in the ranked list of all genes present in the RNAseq dataset. The ‘Running Enrichment Score’ is the enrichment score for this set at this point in the ranked list of genes.DOI: http://dx.doi.org/10.7554/eLife.25217.005

Genes (165): ABCB6, ADORA2B, AGL, AGRN, AK3, AK4, AKR1A1, ALDH7A1, ALDH9A1, ALDOA, ALG1, ANG, ANGPTL4, ANKZF1, ARPP19, AURKA, B3GALT6, B3GAT3, B4GALT1, B4GALT2, B4GALT4, B4GALT7, BPNT1, CAPN5, CASP6, CD44, CDK1, CENPA, CHPF2, CHST1, CHST12, CHST2, CITED2, CLN6, COG2, COL5A1, COPB2, CTH, CXCR4, CYB5A, DCN, DDIT4, DEPDC1, DLD, DPYSL4, ECD, EFNA3, EGFR, EGLN3, ENO1, ENO2, ERO1A, EXT1, EXT2, FAM162A, FKBP4, FUT8, G6PD, GALE, GALK1, GALK2, GCLC, GFPT1, GFUS, GLCE, GLRX, GMPPA, GMPPB, GNE, GNPDA1, GOT1, GOT2, GPC1, GUSB, GYS1, HAX1, HDLBP, HK2, HMMR, HS2ST1, HSPA5, IDH1, IDUA, IER3, IGFBP3, IL13RA1, IRS2, ISG20, KDELR3, KIF20A, KIF2A, LDHA, LHPP, MDH1, MDH2, ME1, ME2, MED24, MERTK, MET, MIF, MPI, MXI1, NANP, NASP, NDUFV3, NOL3, NSDHL, NT5E, P4HA1, P4HA2, PAM, PAXIP1, PC, PDK3, PFKP, PGAM1, PGK1, PGLS, PGM2, PHKA2, PLOD1, PLOD2, PMM2, POLR3K, PPFIA4, PPIA, PPP2CB, PRPS1, PSMC4, PYGB, PYGL, QSOX1, RARS1, RBCK1, RPE, RRAGD, SAP30, SDC1, SDC2, SDC3, SDHC, SLC16A3, SLC25A10, SLC25A13, SLC35A3, SLC37A4, SOD1, SPAG4, SRD5A3, STC1, STC2, STMN1, TALDO1, TGFBI, TPBG, TPI1, TPST1, TXN, UGP2, VCAN, VEGFA, VLDLR, XYLT2, ZNF292
Column: elife-25217-fig1-data2.xlsx-HALLMARK_GLYCOLYSIS_mod_txt-GENE

Paper: PMC5495571 (part 2 of 2)
